Paper: PMC12279994
Gene lists read by software from the paper's tables and supplementary files (Rummagene). Names were converted to human gene symbols, whatever the organism studied; row order is not kept.

Column: 41598_2025_Article_2937.nxml-Table_9-Function
Genes (10): F5, F9, F3, F10, F11, ATP5PF, F8, F12, F7, F2
